Paper: PMC13814983
Gene lists read by software from the paper's tables and supplementary files (Rummagene). Names were converted to human gene symbols, whatever the organism studied; row order is not kept.

Column: 11033_2026_13200_MOESM2_ESM.xlsx-TRANSCRIPTOMIC-GeneID
Genes (1202): THEMIS2, LTBP1, MYO15B, NMT2, CREB3L4, BRINP1, ITGB8, PNMA3, NARS1, CENPF, GCC1, RNF122, STUM, RIPOR3, SYNJ2, GALNT12, PCDH1, OCRL, HAVCR2, ABAT, RB1, TNXB, VTN, KCND3, CCR1, CDH13, SGCG, ZP1, PAPPA2, GATA6, EDNRA, GDF15, ITGA10, SYT14, PLP2, HSPA2, BIRC5, BMP6, KPTN, BDKRB2, ARNT2, TRIO, TSC22D3, GDPD5, CORO6, MXD1, CD59, TRAK1, GPSM2, SMAD6, EDN1, SIRPA, TMEM132B, TMEM37, DUSP6, CHEK1, KCNJ8, SERPINB2, C11orf96, SLC18B1, USP18, KCTD16, DCHS1, MTHFD1L, MYL12B, LCTL, PRSS21, EHD3, KCNS2, REPS2, KCMF1, JARID2, PTPRJ, SLCO2A1, PTGDR2, CXCL16, CDC45, MOSPD1, PLAAT4, VEGFA, IDS, CDH5, CLIP4, C15orf62, ABCC6, ANGPT2, TBC1D16, COL5A3, BEX3, DDIT4L, SCCPDH, COL3A1, IFI30, ACKR1, NUDT4, CAPZA2, TRPC4, NLRC5, CSRP2, ETS1, NEO1, SLC25A4, GLUL, SHISAL1, OLR1, RSPH9, ID2, ADRA2B, PODXL, SH2D4A, RAB40A, KCTD1, TNFRSF1B, AQP11, STARD13, LACTB, PDGFA, P2RY14, SLIT3, ICOSLG, CCND1, IL4R, PAIP1, GRIN2A, FKBP11, MEST, NCKAP5, FBLN5, SBSPON, TXNRD1, PLPPR4, SRPK3, HES4, HGF, CDX1, IL7R, HSD11B2, MT1A, BEX2, PTCHD4, F2RL2, NUDT16, NRP1, SMAGP, SLC31A2, SLC23A2, AQP9, MTUS2, RARB, SOD3, MRPL16, HABP4, MT1E, ID4, IGDCC4, SEPTIN4, FSD1, PDZRN4, PRG4, IGSF3, KIF5A, ADRA2C, RBM24, TBX6, LDLRAD3, SSTR1, SSH2, CENPA, POGK, CSF1, SLC1A7, CCNA1, RDH10, CACNB2, ECH1, ADAP1, OGN, HEG1, RGS17, INSIG1, TANC2, PCSK6, SCN4B, SYPL2, ADRA1B, FOSL1, DPT, ACTR3, TNFRSF11B, ANKRD13B, PTTG1, TNFRSF10B, AKIRIN2, PRRX2, OSGIN1, CEMIP, WEE1, GMPR, ARHGAP33, LAMP3, CHCHD3, SLC37A1, MFAP4, SNX32, NEGR1, KANK1, ANKRD35, MFAP2, RUNX2, PHLDB1, NTN4, PI16, SLC9A5, GGT7, P4HA3, TMT1B, MARS1, CNGA3, MVD, TTC9, RRAGD, PTPRB, PLTP, PLA2G7, PHKA1, KRT18, CNTN4, PTGFR, NFASC, TROAP, HSPA8, MAPK8IP3, MYBPH, DPYSL3, C1QTNF5, BRSK1, KIF4A, ACSS2, ATF4, SULT1B1, ATP6V1E1, GARS1, CDC25C, PEA15, CPNE7, IL4I1, DSTN, NR1D1, IFT122, PIEZO2, BDKRB1, TRH, NR2F2, ELN, EPHA5, MST1, SERPINA5, CILP, HILPDA, RFTN2, SLC6A6, AMDHD2, SLC20A2, DCBLD1, MSI2, IL15RA, IL17RE, RENBP, EBP, HR, IL13RA2, C3orf52, LIMS2, SEPTIN5, SESN3, GIPC2, MMP11, APCDD1, CAPN6, PCGF5, RTN4, CPM, SFRP4, MOCOS, ACP5, IL17RC, CUL7, C14orf132, ANGPT1, USP43, PDLIM3, FAM9C, ITGA6, FRS3, ARMC12, ANXA7, TMEM176A, TP53I11, MT1M, MAOA, SIPA1L2, ENPP1, RASSF1, CHTF18, DNMT3A, RFLNB, ATP6AP2, STK38, IL33, COL4A5, OGFRL1, MEGF6, EFNB2, CALCRL, PSG5, MAP3K7CL, HMCES, APOD, NCAPG, LCORL, MYOZ2, LMNB1, RNF112, PCOLCE, NLGN2, ABCB4, TMEM45A, RRM2, IL11RA, ENOPH1, NEBL, SSR3, FGF13, APOBEC3B, CORIN, TACSTD2, ASB9, FBXL5, ARHGEF9, TMEM97, TACC2, LPIN3, IL16, SRPX, CYS1, OSR2, PDIA5, IFI44L, BMPER, ATP8B1, PLK3, VSIR, YWHAH, DACT1, DNALI1, GALNT6, AFAP1, OPCML, FSIP1, IGF2, ZHX3, CRISPLD2, SAPCD2, MED27, TMEM256, MAP2K6, GASK1A, INSYN1, AEBP1, SALL2, MORF4L2, DNM1, IRF1, TIPE1, NEK2, CUX1, RASL11B, TPD52L1, SHC3, EFHD1, ACTR10, SARS1, FZD8, RELB, GALNT10, SPATA13, FANCI, CADM3, CNTN1, CCDC9B, OLFML2B, PTTG1IP, MB21D2, NDRG2, CEBPA, THBS2, ENTPD1, IL20RB, SEPTIN6, RECQL5, LARGE1, TIAM2, ADORA1, TENM1, KLHDC7B, ZNF138, DNASE1L3, PDK4, GNG2, SERPINB8, SECTM1, HDAC6, MYLK, HS6ST1, COL15A1, HAGH, CDK1, SPAG5, SEPHS2, TCF7, GLS, MYH2, NOX4, C1orf54, PTPRH, IGF2R, BTBD19, ADAMTSL3, FBLN2, BNC1, DMKN, PNMA2, INAFM2, CNKSR2, IQGAP3, PCYOX1L, DENND3, HADH, GSTA4, GCNT1, SPATA6, AFG3L2, PLA2G4C, DCAF1, SPRY1, TMEM200A, UBE2C, ADM2, NPTN, FYCO1, APOL4, IFIT2, NINJ1, TRERF1, PSG2, XYLT1, NUAK2, ATP6V1H, KCND1, CIT, PRODH, ASIC1, QPRT, ELAPOR2, EMILIN2, EPHB6, TNFAIP2, OLFML3, FEZ2, KLHL5, FABP5, FOXC2, PLB1, BLM, COPS8, IRAG1, MIOS, LRRN3, LSAMP, EMCN, P2RX4, MTCL3, AR, LMO3, CCDC71L, HDAC10, MT1F, RAB3B, GREM2, RHEB, ACAN, IARS1, RGCC, SYNE2, KIAA1671, CCNB1, MAGED4, MT1X, RASSF3, STK17A, ALPK3, MYO1E, ACAP3, RGS16, CAP2, ATG16L2, CNOT12, ANXA6, MAGI1, LMOD1, IGSF10, RGMB, CENPH, CD70, TRIM67, SH3BP1, DAB2, SLC4A4, FAM167A, CHN2, RND3, C1QTNF1, GPC4, KCNS1, DBNDD2, SRPX2, SKA3, PLCXD3, PTH1R, C7, ANG, TNFRSF21, SLC7A7, MGARP, MYL12A, RCAN1, VEGFD, CCNB2, SLC47A1, CNOT3, KCNB1, STAC, KCNAB3, SNAPC1, PLP1, TARS1, COL28A1, TCEA1, BTN3A2, C1QTNF6, LRATD2, SPON2, AKAP8L, TOB1, YARS1, TRIB1, FOXO1, PDGFRL, PSAT1, INSC, SCN5A, LXN, MYOC, PPP1R15A, APOL6, ZFAND6, ETV4, CYP4F22, EPHB3, STC2, ITGA3, TMEM176B, SCAI, ANXA2R, CABLES1, SLC38A5, RELN, CNTN3, CLCNKA, ITGB7, TPST1, SH3RF2, STXBP6, CNN1, RFX2, ANKRD34A, ENAH, BCAR3, SMS, MARCHF10, CD22, DLX3, HIF3A, RANBP3L, MTHFD2, CHRNA5, GCNT4, TMTC2, APOL1, SCN2B, CHIC2, PKMYT1, LIX1L, PLAC8, HACD4, COL5A2, ICAM1, PDE5A, ADO, NID1, CAMK1D, DNM3, LBHD1, IGFBP3, RAMP1, MYO19, COL1A2, MFSD6, FDFT1, KDELR3, ASS1, CEBPG, KDM1A, ADAMTS4, FMN1, TPX2, ACTC1, COMP, MARK1, AJUBA, TNFRSF14, PFKFB4, HMGB3, TINAGL1, UCN2, PSAP, USP6NL, BAMBI, BMP2, AVPI1, STAR, ARMH4, ARVCF, PCYT1B, MAFG, PAQR8, SDK1, BUB1, TRIB2, PPP2R2C, FOXO3, PCBP3, FNIP2, DEPTOR, PPP1R3C, ANPEP, FUCA1, AK5, ACKR4, E2F6, A2M, ACSL5, SLC17A9, AKNAD1, METTL24, POLG, SEMA4G, CHI3L1, ZMYM3, KHDRBS3, P3H1, PCLAF, KREMEN1, DHX32, GFPT2, UBE2E2, TC2N, PKNOX2, VAMP3, MAPKBP1, CHN1, SHE, EIF1B, HTR2B, SLC49A4, MGAT4B, RNF157, MAGED1, NPC1, MFSD1, EFNB3, CCDC192, CHSY1, NGF, LGALS9, CLIC3, IL6, MAGED2, ST6GALNAC2, LYN, TPPP3, TBX21, CYTH3, NGFR, RAC3, RARRES1, CTBP2, SCN1B, PNPLA3, ZMIZ1, DIRAS3, VLDLR, ANXA3, ALDH1A1, PLEKHA7, OMD, HIPK2, CPA4, ATP8B2, SORBS2, SULF1, EXT1, POLR3GL, ROS1, COL8A2, ARL4A, CDKN2C, PRSS12, PLEKHB2, RGS3, FAM234B, PTGS1, ACAT2, RCAN2, PIM3, MLLT11, CENPI, PSMC3IP, AP3M2, NPTX1, IL34, GYG1, DYNLL2, SPINK1, IP6K2, TMSB4X, SCD, CDCA7, ARMCX2, RAB33A, SNX25, LBH, ATOH8, LTBP4, NTRK2, WDSUB1, TRIB3, PIK3IP1, CTHRC1, CASS4, GPX7, CDCA5, TPM1, WDR45B, RIMS1, UNC13A, MMP19, DBP, ABCB5, TLE6, EFNA3, EPDR1, PAPLN, PKIB, FAM124A, FGFR4, STX1B, SHCBP1, DPF1, TRIM7, ORC1, DHRS3, GABARAPL1, NEFL, AFF2, GDF5, RASGEF1A, TMEM64, DAAM2, SLX4, B3GNT5, SGCA, PPA1, PLS3, OSBPL8, CD83, GCHFR, CLGN, ADM, ARHGEF2, MATN2, FAM20C, DUSP14, SPACA9, GAL3ST4, SH2D5, GTSE1, C18orf54, CARS1, PGRMC1, MCFD2, BEND7, CRIP1, CDO1, SELENBP1, LACC1, FKBP7, GPR39, HDAC9, EPHB1, EPHA2, SLC35F5, HSPB6, AMPH, GEMIN8, MAFF, PARM1, SLC30A1, PLCD4, TCTN1, AP1S2, STX11, VASH2, RNF11, RGS4, FAM167B, TBXA2R, IL1A, GUCY1A2, IGFN1, SMTN, ANXA8, MMP28, CLCN4, CLYBL, CKB, SHISA9, C6, IPO5, ATF5, BCL2L13, TNS2, GAS1, HSP90AB1, TK1, HCFC1R1, SPOCD1, SNX9, RPS6KA2, DLG4, ERVMER34-1, BZW2, PSRC1, POU3F3, ZSWIM4, LOXL3, NFE2L1, ATP9A, THBD, SOCS5, IFFO2, RAMP2, GSTM2, STAT1, SKA2, MPP2, FNDC1, LY96, ABLIM3, OSTM1, WLS, GUCY1B1, NUSAP1, CNTFR, CTSL, CENPU, ADGRD1, SERPINA3, SORCS3, C11orf87, ALOX15B, RFTN1, DUSP15, CD36, CLDN4, HSPA9, GXYLT2, SULT1E1, ACSL1, TGFB2, IGFBP6, TLL1, NR1H3, DLGAP5, NIBAN1, PRR15, CRYBG1, TLR4, B4GALT5, CDKN1A, HLA-B, TIPE3, TBC1D20, HPSE, ARLN, CTF1, CLCF1, TMEM116, KIAA0408, TICRR, KLC4, MEF2C, TMEM158, DOT1L, DNAJC12, CTNNA1, RACGAP1, TRO, MRO, PIAS3, IL1B, SLC6A9, CCPG1, TNFAIP3, F2R, PALM, ELOVL6, B4GALT4, PIMREG, TNFAIP6, UNC5B, PLK1, MAST4, GABRA5, PRCD, DERL3, TCEA3, ADGRF5, ACSF2, FMN2, EEPD1, TMEM150C, HSPB8, HOXC10, YWHAG, PEG10, CDT1, RTKN, PITPNA, TVP23B, FCRLA, GNG7, ARMC9, THRB, ADAMTS17, ARHGAP22, GRAMD1B, GREM1, GLT8D2, ST6GAL2, PSG1, GBP4, IQCK, PAMR1, ARHGEF25, NKX3-1, CRYAB, TMT1A, BCAM, ENO3, CTSS, FGFR2, CCN3, SHMT1, IQCJ-SCHIP1, EN1, ARHGAP35, MAGED4B, TMEM244, GAREM1, C1orf198, RMDN1, DOK5, FOXM1, NEK7, BBC3, GPRC5A, GSTM5, ITGB3, HAS2, AMPD3, PCDHGB4, P2RX7, REXO5, C6orf47, COL4A6, TRIL, CD14, COL7A1, EDNRB, GPR78, ANKRD33B, IL32, VWA1, SUPT3H, WARS1, SOX13, AIFM2, TTPAL, HMGA2, CDC20, MMP9, NES, SMAD7, CHST1, PTGES, TMEM50A, LTC4S, NANOS1, ZNFX1, SMARCD2, ARSB, TRIM14, FMO1, OXTR, FBXW2, MYL9, ALDH1A3, CHST3, NUPR1, SNTB1, MMP1, OSBPL7, SPON1, FOXF2, AHRR, NECAB2, SLC7A11, PODN, ELFN1, MYL3, DDX11, ZBTB16, STING1, CYP26B1, RSPO3, ENG, RTN3, TTK, VPS37A, ECEL1, TNIK, ATP6V1G1, SLC44A1, FZD1, HSPB7, COL11A1, RMI2, PRNP, INMT, PRIM1, GDNF, BST1, FABP3, RAB7B, LIMCH1, ITGA11, CIDEC, MAGEL2, SCIN, MARCHF4, REEP2, BTG2, CRABP2, SIX1, SULT1C2, WNT4, KIF2C, SLC38A6, TIMP4, CPZ, TIMP3, KCND2, PRRT2, ARHGAP20, CLDN11, CHAC1, PNO1, DTD2, SERPINF2, ROR2, SLC25A25, SUSD5, AURKA, B2M, FAM89A, MYOM1, NT5DC2, LRRC8D, NAGS, RNF144A, TSPAN3, DAB1, SEMA3D, SLC4A7, SLC7A14, MMP3, ATP6V1D, SLC12A7, OBSCN, GSDME, DAPK2, FOLR3, RASGEF1B, LDHD, SPARCL1, BDH1, STN1, USP53, DUSP4, MTMR4, ARL4D, XG, TRNP1, CLTCL1, CDCA8, COL6A1, FAM78A, MEDAG, MMP24, NOS3, TOX2, AGPAT4, INHBB, CYGB, CMTM8, COL1A1, PDE1C, CTSA, APLP2, HJURP, INKA2, OPRL1, GPR176, ADGRG1, EFEMP1, ASNS, ANKRD65, CASP4, DRAM1, CRIM1, ING2, SIX2, PER3, KCP, KIF18B, NID2, TAFA5, TTYH2, SYT7, COL5A1, M6PR, ANKRD37, LMO7, GPM6B, ACLY, A1BG, DIRAS2, MCEE, JAKMIP2, MT2A, PER1, PTGER2, MXRA5, DDIT3, REXO2, SVEP1, SRXN1, NPR3, DPEP1, HEXA, RAB7A, FKBP5, ERMAP, HENMT1, DIRAS1, ALDH6A1, HIVEP3, MYBL2, ASAH1, GRIN2B, ESYT2

Column: 11033_2026_13200_MOESM2_ESM.xlsx-TRANSCRIPTOMIC-hgnc_symbol
Genes (1177): ADRA1D, MROH9, ZSWIM2, ARHGAP20, DSC3, INMT, LIF, FMO1, FBXO15, NAGS, FOLR3, XIRP1, BLM, OPCML, MT1F, CPA4, SFN, EPDR1, RASGEF1B, CNTN3, IL17B, KIAA0408, C1orf167, CDC25C, CRYBG1, TIPE3, BDH1, SPARCL1, SAMHD1, ETV4, ACTG2, PMFBP1, ADAMTS17, TNFRSF11B, PDE1B, MT2A, CLPB, DNM1, GLUL, SPMIP6, ELN, SORCS3, PCDH1, MYLK, GCHFR, LMO3, HES4, IL17RB, PARM1, SDK1, BIRC5, DBP, CCNA1, CNTN1, MYBPH, SH2D5, NQO1, INHBA, DOCK3, VEGFD, PLN, KCND1, CDT1, OXER1, ACTN3, CDH10, GLYATL2, MT1X, GCNT1, TMEM176A, LAMA2, ASB2, TMEM244, ATG9B, ITGA11, PLTP, EPHA5, RAB37, ERN2, LYNX1-SLURP2, ENG, KCNB1, TROAP, PCDH12, STC2, THBD, PPP2R2C, CD70, ALDH1A3, KRT81, HSPB6, AFF2, HHIP, CCN3, GREM2, CABCOCO1, NEBL, MT1A, CHST1, SULT1E1, VASH2, IGF2, IL31RA, PSG2, SHE, RIMS4, ITGA8, IL10RA, OGN, ANKRD33, LHB, LRRC25, TBX21, MAOA, JAKMIP2, GRIN3A, EDN1, TNFSF13B, PAPLN, LTBP1, CENPU, PRAG1, FBLN5, E2F8, PI16, SLC22A31, C1orf198, NTSR1, LMNB1, FRMD7, FNIP2, C15orf62, CHRM2, EPHB6, ANGPT1, KLHL30, SLC40A1, USP53, SYN1, CD52, PCDH10, CXCL16, CD93, AGMAT, FOXQ1, TNFRSF1B, RASD2, LEP, SEL1L3, HBA1, CABLES1, LIMCH1, ICOSLG, CACNG7, RAB33A, PTGDR2, CYGB, WARS1, ACSM5, NKAIN2, TMEM200C, FAM181B, CGB7, PDE5A, SLC17A9, PALM3, TINAGL1, ENTPD1, LOXL3, ARMC9, E2F2, ATP6V1G2, SYPL2, CDA, IL4I1, IL1A, SNTG1, CALCRL, COL5A1, ST6GALNAC2, NECAB2, ATP6V1C2, GREM1, C6orf47, HMCN1, B3GNT5, SMTN, CD226, ARHGEF37, UNC5B, CCR1, IQCJ-SCHIP1, BUB1, ELAPOR2, CPM, RAC3, PKMYT1, PWWP3B, CHRNA5, GAP43, TTK, MTSS1, PLA2G5, MEST, SIPA1L2, PLK2, GTSE1, ADAMTS6, CDHR1, TLE6, PRRT2, DNAH10, SLC6A6, SEMA5B, RNASE1, TNXB, NR4A3, RIPOR3, TRIM63, WNT4, ACP5, PSAT1, RGS16, CDH13, CIDEC, HPGD, EMCN, CDX1, MMP11, OXTR, EMILIN2, VWA1, HS3ST1, CORO6, RAMP2, WNT5A, BDKRB2, RCAN2, FOXM1, CLEC14A, PYY, SECTM1, CRABP2, NT5DC2, MYOC, SHCBP1, CDC20, BAMBI, COL15A1, C11orf87, NALF2, AK5, KCNH2, FMN1, PLAAT4, AGT, PGA5, NTN3, NTRK2, PNLIPRP3, IL11RA, SUCNR1, NALF1, STX1B, SIGLEC15, DHRS3, PLK1, KCNJ2, IDO1, AADACL4, P2RY14, PDZRN4, SNX9, DRC11, GAL, NCAPH, DAPK2, TOGARAM2, TMEM64, RHOH, RASSF7, MYZAP, UCP2, ITGA1, RASGEF1A, BMP2, UPK1A, RFTN2, NEFL, RGCC, DLK2, TACSTD2, TCEAL5, ADRA2C, FKBP5, SIX2, OXT, RRM2, RAB26, PTCHD3, SYT7, KCTD16, RIMS1, PURG, SLC4A4, CNTD1, TNFSF4, ALDH1A1, ANKRD33B, ADAMTS5, HJURP, NCF2, TEX29, H2AC17, PSG7, ZSWIM4, LCP2, CRACDL, SYCE2, CKB, CCNB2, ORC1, NR1D1, SPINK1, ANKRD2, KCP, KLHDC7B, THSD7B, MT1M, FNDC1, ABCB5, MMP24, CDCA5, HR, CBX2, PTPRJ, SAMD11, CD14, LRP1B, CTSS, PPP1R14C, IFI44L, PPP1R1C, GNAZ, PEAK3, AMZ1, SLC6A9, DGKG, ALX4, VLDLR, VSIR, CTSL, CRIM1, H2AC14, ANXA8, RERG, GBP4, SERPINA3, FLT1, DIRAS1, CNKSR2, CD34, COL24A1, HPR, AMPD3, KLF17, HKDC1, CASS4, TMEM74, CENPM, FCRLA, BNIPL, CHST6, ARNT2, H2AC20, RSPH9, TM6SF1, NIBAN1, ARVCF, CHI3L1, FGFR4, GPRC5A, PDGFB, PLA2G7, MEDAG, CIITA, PEG10, ADAMTS4, TRIM67, PRSS21, CCDC192, EFHD1, ADGRL3, GDNF, WDR86, DYSF, ROS1, TRIB3, HMSD, PLPPR4, PAMR1, HIF3A, HTR2A, SERPINA5, DBNDD2, TLR4, SRPK3, OLR1, CLDN4, CCPG1, GPR37, DNAJC6, PTGDR, PLA2G4C, IL7R, PSG8, TLR9, MFSD6, ZBTB16, CHAC1, NEFM, PPARGC1A, CSRNP3, AGTR1, PCSK6, RDH10, F2RL2, P4HA3, MB, ATOH8, MYO15B, DCHS1, TOX2, LSP1, TXNRD1, MSTN, CAMK4, ENPP1, STUM, ADRA2A, PTPRB, TRIML2, TNC, DYNLT5, C1QTNF1, TPD52L1, PRKAG3, SKA3, CILP, EFNA1, KCND3, ALK, INSC, DNASE1L3, CHST15, APOBEC3B, NEK2, TBX6, BMP6, SLC38A5, GABRA5, MKI67, SLCO2A1, MXRA5, INHBB, CH25H, TMT1A, TUBA4A, RGS7BP, KCND2, CLCN4, HDAC9, CACNB2, ACSM3, RAB40A, CMYA5, THEMIS2, TAFA5, DNM3, AVPI1, ITPRIPL1, AFF3, TLL1, FABP5, BCL2A1, NFASC, DCLK3, MT1E, SLC27A2, IRF1, AURKB, SORBS2, GPR39, FMN2, NECAB1, GDF15, CDH2, ANK1, UGT2A1, KRTAP1-5, TRIM14, IQSEC3, CCDC110, NPTX2, NEK7, ADAMTS15, CRISPLD2, IL16, LRRC66, CCN4, FAM167B, IGSF3, DEPTOR, WAS, GPSM2, MARCHF10, ZBTB7C, SULT1B1, SLITRK1, ICAM1, PAPPA2, PRR36, CAPN6, MFAP2, MLLT11, B3GALT2, C3orf52, MATK, GATA6, COXFA4L3, OIP5, PER3, CRACD, FAM89A, IL1B, SMOC1, HSD11B2, STXBP6, EMID1, ADM2, SNTB1, DAW1, C1QTNF7, TP53I11, NPTX1, NID2, SPDYA, RGS4, PRR15, MAGED4, REEP2, TENM1, ZNF157, WDR62, GMPR, TSPAN13, RRAGD, NRROS, DNAH12, TNIK, SVEP1, DLX3, SALL4, CHST13, CLGN, KRT18, PLAC8, SBSN, ALKAL2, CYBB, TMEM176B, IL20RB, SLC7A11, ALOX5AP, TMEM37, PDLIM3, HS6ST1, LAMP3, INAFM2, RSPO3, FBP1, CASKIN1, NGF, ISM1, PLVAP, MTCL3, CD83, PRPF8, MAB21L3, MMP9, TIMP4, PDE1C, CAP2, SLFNL1, EME1, CRLF1, ZDHHC23, TUBA8, COL5A3, CATSPERB, GUCY1B1, HMMR, PODN, SERPINB2, THBS2, PDE4B, CDK15, MOSPD1, ACTC1, ITGB3, SHISA9, LRATD2, BDKRB1, PLS3, FAM131C, RUNX2, PRMT8, NOS3, SELENBP1, PTH1R, USP18, GNG2, GUCY1A2, P2RX4, FAM240C, CELF4, TRPM1, MARK1, TMT1B, INAVA, PSG4, TPPP3, GRIN2B, IFIT2, OSBPL8, DDIT4L, C2CD4B, SH3GL2, PAX9, STEAP4, SPX, S100P, HAS2, KIF4A, ADAP1, SHC3, H2AC8, BCAN, RANBP3L, ANKFN1, IRAG1, CFAP107, CEMIP, CLSPN, HTR2B, AFAP1L2, VGF, KIF18B, PTPRR, FKBP11, CD22, SGCA, EFNB3, RARB, ADORA1, FAM90A1, OPRL1, WNT16, PTCHD4, MATN2, HSD11B1, TOP2A, ITGB7, GDF5, DAB1, FTCD, IL13RA2, HHIPL2, PLCB4, IGSF10, KDF1, UCN2, PTPRQ, CENPI, MAP2K6, CD1D, ZNF66, RNF157, SLC60A1, MLXIPL, LMO7, HS3ST2, ABCG1, SLC22A3, ACAN, PTGER2, SLC12A5, CHN2, FAM124A, IQGAP3, COL4A5, OSGIN1, MAGEL2, ACKR1, ERVMER34-1, SAMD3, LGALS9, CRTAC1, BAIAP3, TSC22D3, KIF5A, SDS, COL7A1, TRH, CYP3A5, C3orf80, CPLX1, ENDOU, FAM240B, FSIP1, CYP4F22, NTRK3, ITIH3, RHCG, ADM, SMARCD2, DRAM1, IP6K3, PSG6, RSPO1, CDH23, L1CAM, GPR141, TRIM7, PSG3, EMILIN3, POU3F3, PER1, TMEM88, CD36, CNTFR, GALNT12, PCBP3, ITGA6, CD101, DUSP4, PTGES, PLCD4, RELN, MRO, REM2, ATF5, TMEM26, GPC4, MYH2, KLRG1, LRRN1, ITGB8, HAMP, SOCS5, HPN, KIT, LYZ, MMP27, DIO2, C1QTNF6, EPHB3, ACSL1, CAPN12, CNGA3, PPM1E, EHD3, STX11, SLC7A5, A2M, MYH1, AVPR1A, IL32, KCNS1, PIMREG, GMFG, CCNB1, LAMC3, NIPAL4, SAPCD2, GPC3, CLIP4, SAMD5, PKIB, PRRX2, ASB9, SOX18, LCTL, TMEM158, HSPB7, GRAMD1B, PTGS1, EPHA2, PLP1, LPAR4, ZNF114, MGAT4C, DNAJC12, CIT, ACKR4, ANXA9, REPS2, OMD, PF4, IGDCC4, SFRP4, PHKA1, SRPX2, MTUS2, LTC4S, MMP19, TRPC4, PLCXD3, LDHD, SGO1, IFI30, SHROOM3, EPHB1, TRIB2, ST6GAL2, KIF14, A1BG, SERPINB7, CLCNKA, FAM107A, CXCL8, GSTT2, SH2D4A, PRSS12, SHISAL1, HRH2, CTTNBP2, ARFGEF3, BRINP1, SLC25A4, SLC7A14, GPR78, SMAD6, CST6, DIRAS3, CADM3, PCLAF, USP43, LONRF3, ABLIM2, PRG4, RCAN1, DEPDC1B, GINS4, DUSP14, PRIMA1, GRIN2A, ANGPT2, INA, ANKRD65, CENPE, IL17RE, NDRG2, OSTM1, DMC1, ALOX15B, TK1, AUNIP, CLYBL, MMP7, CCDC68, NR1H3, SCN5A, DENND3, DLGAP5, IL1RAPL2, FGFBP2, GLIS1, RIPOR2, TICRR, ALPK3, TRIL, HRK, RCOR2, SLC6A17, FGL2, IL33, UNC13A, SLC28A3, MMP3, TMTC2, SH3RF2, NOX4, SLC16A12, FABP3, ID4, CDCA8, TRIM47, VEGFA, CLEC10A, MYOM1, IGFBP6, FSD1, ATP8B1, ABTB3, NTN4, C2, RAMP1, SLIT3, MAPK15, CDH6, ARMC12, IMPG2, SCN1A, PKNOX2, METTL24, PCDH9, CLIC3, POPDC2, NCKAP5, IL34, IGFBP5, C11orf96, PLA1A, TIMP3, WNK2, CPB1, ID2, KNL1, PHACTR3, CTHRC1, GOLGA7B, EFEMP1, CEBPA, SH3BP1, ITGA10, FGF13, SERPINF2, AQP9, EFNB2, ECEL1, BCL6B, CENPA, SDK2, AKNAD1, ADGRG1, UBE2C, CORIN, C7, NGFR, LHX8, EXOC3L2, KIAA1671, NANOS1, APOD, ESYT3, FNDC5, SLC6A7, TGFB2, COMP, FOXC2, GALNT6, PODXL, COL8A2, DEPDC1, SOD3, PPP1R1B, STAR, NES, COL28A1, XKR3, C5orf58, IL6, FZD10, POMC, PLB1, CDCA7, MMP28, CLDN11, CALHM6, RTN4RL2, EDNRB, PNMA3, ASF1B, GCNT4, MYOZ2, DACT1, CPZ, RGS17, CKMT2, KIF2C, NEGR1, PENK, MMP1, PSG9, GPM6B, RNF144A, M1AP, WSCD1, CDH5, OLFM2, COL10A1, PLXDC1, CNN1, ADGRD1, HID1, TTC9, ITGA3, ADAMTSL3, LRRN3, CDCP1, DEGS2, CD177, UNC5C, RFLNB, SSH2, KCNS2, ADRA1B, NUSAP1, LACC1, TMC3, SEPTIN4, MYBL2, LBP, FYB1, PALM2AKAP2, NOVA2, IGFN1, TMEM132B, NRGN, EID3, HGF, PSG5, LYPD3, DERL3, PDK4, COL11A1, SLCO2B1, KCNAB3, RAB3B, SBSPON, SEMA3D, CDO1, HAVCR2, ANKRD37, SLC1A7, TMEM150C, DQX1, FOSL1, AURKA, ZP1, SCN2B, C6, TRIM71, PSG1, APOL6, TCF7, TMEM100, OLFML3, COL4A6, SULF1, MFAP4, B4GALNT4, NCAPG, DPT, FPR1, SSTR1, SCN7A, DPF1, XCR1, SRPX, MEGF6, EGR3, CMTM8, SPON1, APLP2, CUL7, STC1, TIE1, DTL, PTTG1, ABCC6, TENM4, PIEZO2, DNAJC22, SYT14, DUSP15, COL3A1, HLA-B, INKA2, DLX2, CENPF, IGF2BP3, WNT3, SLC4A7, APCDD1, NID1, PRODH, SCIN, SPDYE18, SEMA4G, RSPO4, ACP3, INSYN1, MAGI1, CRYAB, FAM9C, IL17RC, NR1D2, NPR3, TPM1, SLC47A1, SLC39A2, GIPC3, PIK3AP1, HMGCLL1, HEG1, TAGLN, B3GNT4, GUCA1A, MYL3, C11orf52, EFHC2, RARRES1, HIVEP3, BEX2, WIPF3, MAGED4B, SIX3, SULT1C2, SLC38A4, DIRAS2, ADGRF5, PSD, IGFBP3, PRSS35, TMEM132E, PCYT1B, ASCL2, SLC2A5, TC2N, ELFN1, DPEP1, CHN1, GINS2, RNF112, SLC7A2, GASK1A, P2RX7, GSTT2B, ANXA3, TM4SF18, PSG11, CLUL1, SH3GL3, VTN, PRAME, CMTM5, PTGIR, GPR176, SPP1, ADGRV1, CYP26B1, DMKN, SCN9A, CDC45, PPP1R3C, MARCHF4, SGCG, RASL11B, CD53, CNTN4, PLEKHA7, GDF7, PIANP, COL4A4, ADRA2B
